Paper: PMC8012355
Source: Rummagene, which extracts columns of genes from supplementary tables. Genes are given as human symbols even where the study used another organism, and not in the table's order.

Column: 41598_2021_86664_MOESM6_ESM.xlsx-Sheet1-UniqueID
Caption: of 52 human breast cancer cell lines cultured on 2D tissue culture plastic and 1**4**  Supplementary Table 4
Genes (1267): AARSD1, ABCA2, ABCA5, ABCB6, ABCC3, ABCC5, ABCG2, ABHD17C, ABTB1, ACAD10, ACAD11, ACBD4, ACCS, ACO1, ACOX1, ACRBP, ACSBG1, ACTBL2, ACTL8, ACTRT3, ACY1, ADAM32, ADAM8, ADAM9, ADAMTS13, ADAMTS14, ADAMTS7, ADAT2, ADCY6, ADGRE5, ADHFE1, ADRA2B, AGAP4, AGAP5, AGAP6, AGAP9, AGER, AGPS, AJAP1, AJM1, AJUBA, AK7, AKAP9, AKR7A3, AKR7L, ALDH1A3, ALDH1B1, ALKBH6, AMH, AMT, AMY2B, ANG, ANGPTL4, ANKHD1-EIF4EBP3, ANKRD10, ANKRD12, ANKRD13D, ANKRD2, ANKRD23, ANKRD36, ANKRD36C, ANO8, ANP32E, ANXA3, AP1G2, AP1S2, APBB3, APH1B, APOBEC3B, APOE, ARGLU1, ARHGAP27, ARHGAP32, ARHGAP33, ARHGAP4, ARHGAP8, ARHGDIB, ARHGEF10L, ARHGEF28, ARHGEF37, ARID3C, ARID5A, ARL17B, ARL6IP4, ARMC12, ARSA, ARVCF, ASAP3, ASIC3, ASPHD1, ATAT1, ATG16L2, ATP1A3, ATP2A1, ATP6V1B1, ATP8B2, AVIL, AZIN2, B3GALNT1, BACC1, BACE2, BAG2, BAIAP3, BAZ2B, BBS1, BCL2L2-PABPN1, BCL6, BCO2, BICDL2, BIK, BNIPL, BRI3BP, BRICD5, BRSK1, C11orf71, C12orf75, C17orf113, C19orf18, C1QTNF12, C1QTNF3, C1orf162, C20orf204, C2CD2L, C2orf66, C2orf92, C5orf63, C8G, C9orf72, CA11, CA5B, CABLES1, CACFD1, CACNB1, CACNB3, CALCOCO1, CALML6, CALU, CAMK2N2, CAPN2, CAPRIN2, CAPS, CARF, CARMIL3, CASC3, CASKIN1, CATSPER2, CATSPERG, CAVIN1, CBFB, CBR1, CBR3, CCDC106, CCDC146, CCDC150, CCDC154, CCDC159, CCDC17, CCDC183, CCDC191, CCDC30, CCDC40, CCDC57, CCDC78, CCDC81, CCDC9B, CCN1, CCN2, CCNG1, CCNG2, CCNL1, CCNL2, CCNYL1, CCT6B, CD24, CD83, CDC20, CDC25A, CDC42BPG, CDC6, CDK12, CDK5RAP3, CDKN1C, CDS1, CEL, CEMIP2, CENATAC, CENPV, CEP290, CEP295, CERK, CES3, CFAP144, CFAP410, CFAP43, CFAP44, CFAP53, CFAP69, CFAP70, CFAP96, CFL2, CFP, CHAC2, CHD5, CHML, CHMP4A, CHRNA5, CHRNB4, CHST11, CHSY3, CIITA, CIMAP3, CLBA1, CLCA2, CLCN4, CLCN6, CLDN15, CLDN23, CLEC2D, CLHC1, CLIP3, CLK1, CLK4, CLPTM1L, CLYBL, COL11A2, COL16A1, COL27A1, COL28A1, COL6A2, COL7A1, COLQ, CORO1A, CORO1C, CORO6, COTL1, CPEB2, CPNE7, CPPED1, CRACD, CREBRF, CRIM1, CROCC, CRYGS, CSAD, CSRNP3, CST6, CTSK, CUBN, CUEDC1, CYBRD1, CYP27A1, CYP2E1, CYP2R1, CYP46A1, D2HGDH, DBNDD2, DCBLD2, DCST2, DDIT4, DDR1, DDR2, DDX39B, DDX47, DDX53, DEGS2, DENND2B, DENND6B, DEPDC7, DGCR6, DGLUCY, DHRS12, DIAPH3, DISP2, DKK1, DLG4, DLL3, DLX4, DMPK, DNAH1, DNAH5, DNAH7, DNAI1, DNASE1, DNASE1L2, DND1, DNHD1, DNM1, DNMT3A, DOC2A, DOCK6, DPY19L1, DRC3, DRP2, DTD2, DTX3, DYNLT2, DYRK1B, DZANK1, DZIP1L, EAF2, EBF4, EBLN2, EBNA1BP2, ECHDC2, EFCAB12, EFEMP2, EFNA1, EFNA3, EFNB2, EFNB3, EGFL8, EGLN2, EIF4A1, EIF5A2, EIF5AL1, ELAVL2, ELMO3, EME2, EMID1, EMP1, ENG, ENGASE, ENO2, ENO3, ENOSF1, EOGT, EPHA2, EPHB2, ERMAP, ERMP1, ERVK3-1, ERVMER34-1, ETFBKMT, EVL, EXT1, EZR, F2RL1, F8A3, FAAH, FAM167B, FAM171A1, FAM193B, FAM222A, FAM227A, FAM228B, FAM229A, FAM24B, FAM89A, FANCD2OS, FANK1, FBF1, FBXL2, FBXL20, FBXL8, FBXO38, FCSK, FERMT3, FGF11, FGFR3, FHL2, FLACC1, FLNA, FLNC, FMO5, FNDC4, FOS, FOXC1, FOXP2, FRS3, FRY, FST, FTCD, FUCA2, FURIN, FUT8, FXYD5, FZD4, FZD9, GABBR1, GABPB2, GABRR2, GADD45A, GAL3ST2, GAL3ST4, GALNT10, GALNT2, GALNT7, GALR2, GARIN1A, GARNL3, GBX2, GCLM, GCNA, GCNT1, GDAP1, GDPD1, GET4, GIGYF1, GINS4, GIPR, GJA5, GLDC, GLI1, GLIPR1, GLMN, GLO1, GNG12, GNG7, GNRH1, GOLGA6L10, GOLGA6L4, GOLGA6L9, GOLGA8A, GOLGA8B, GOLGA8N, GOLGB1, GPC1, GPHN, GPR132, GPR135, GPR146, GPR157, GPR35, GPRASP1, GPRC5A, GPT, GPX1, GRAMD4, GRAP2, GRID2IP, GRIK5, GRIN3B, GRTP1, GSAP, GSDMB, GSE1, GSN, GSTA4, GSTM2, GTF2IRD2, GTF2IRD2B, GTF3C6, GUCA1B, GULP1, GVQW3, H1-0, H2BC6, H3-5, H4C16, H4C5, H4C8, HCN3, HDAC10, HDGFL3, HENMT1, HES7, HEXD, HHIPL2, HMGB3, HMOX2, HOOK2, HOXA11, HOXA2, HOXC4, HOXC6, HPDL, HPX, HS3ST1, HSD11B1L, HSD17B12, HSF4, HSPA13, HSPA4L, HSPB8, HTR1D, HYPK, ICAM5, IDUA, IFI44L, IFT140, IGIP, IGSF3, IKBIP, IL11RA, IL17D, IL17RE, IL18BP, IMPG2, INPP4B, INPP5J, INTS6L, IQCE, IQCN, IRF9, ISYNA1, ITGA10, ITGA6, ITGA7, ITGB1BP2, ITPK1, ITPKC, ITPRIPL1, IZUMO4, JMJD7, JMJD7-PLA2G4B, KATNAL1, KBTBD8, KCNG3, KCNH3, KCNIP2, KCNJ11, KCNMB3, KCTD12, KCTD5, KDM4C, KDM7A, KHDRBS3, KIAA0753, KIF12, KIF27, KIF7, KIFC2, KITLG, KLHDC1, KLHL17, KLK5, KLK6, KMT2C, KNDC1, KPNA5, KPNA7, KRABD2, KRT18, KRT80, KRT81, KRTCAP2, L3MBTL1, LAGE3, LAMB2, LANCL2, LASP1, LASP1NB, LBHD1, LCAT, LCMT2, LCN12, LDHD, LEAP2, LENG8, LENG9, LGALS4, LHPP, LIMA1, LIME1, LIN7B, LLPH, LMNTD2, LMTK1, LOC102724159, LOC400499, LPCAT4, LPIN3, LRGUK, LRIG2, LRP12, LRRC24, LRRC39, LRRC56, LRRC69, LRRC75B, LRRC8B, LRRC8C, LRRC8D, LRRK1, LRRN4CL, LSMEM1, LSR, LTB4R, LTB4R2, LTBP4, LURAP1L, LXN, LY6G5B, LYAR, LYG1, LYN, LYPD1, LYSMD2, LYST, LZTS1, MAGEA6, MAMDC4, MAML3, MAN2C1, MANEAL, MAP3K12, MAP3K20, MAP3K8, MAP4K1, MAP6D1, MAPK10, MAPK15, MAPK8IP1, MAPK8IP3, MAPRE2, MAPT, MARCKSL1, MARVELD1, MARVELD2, MAST1, MATR3, MB21D2, MC1R, MCUB, MDM2, MDM4, MED1, MEF2C, MEGF6, MEIOC, MESP1, MFSD2B, MGAT5B, MIB2, MICAL1, MICAL2, MICALL2, MICB, MINDY1, MISP3, MITF, MLLT6, MLPH, MLXIPL, MMP11, MMP24, MNMIP1, MOB3B, MOCOS, MPZL3, MRNIP, MROH6, MRPL38, MSANTD1, MSANTD2, MSH5, MSL1, MSS51, MST1, MTG1, MTHFD1L, MTMR11, MTTP, MXI1, MYADM, MYEOV, MYH3, MYL5, MYO15B, MYO1B, MYO5C, MYORG, MYSM1, MZF1, N4BP2L1, NAIP, NALCN, NAPSA, NAT1, NAT16, NBDY, NBEAL2, NBPF10, NBPF11, NBPF12, NBPF14, NBPF15, NBPF20, NBPF26, NBPF8, NCEH1, NDST2, NDUFA7, NDUFV2, NECAB2, NECAB3, NECTIN3, NEIL1, NEK3, NEK8, NEURL2, NFATC2, NFATC4, NICN1, NIPAL1, NKAIN3, NKTR, NKX1-2, NKX2-1, NKX3-1, NKX3-2, NLGN3, NLRP1, NME2, NMT2, NOD2, NOTUM, NOXA1, NOXRED1, NPDC1, NPHP3, NPIPA1, NPIPA7, NPIPA8, NPIPB11, NPIPB15, NPIPB4, NPIPB5, NPIPB6, NPR2, NPY1R, NR6A1, NRAS, NRBP2, NRGN, NRP1, NRP2, NTN5, NTNG2, NUAK2, NUDCD2, NUDT14, NUDT17, NUPR1, NXN, NXPE3, NYAP1, OAT, OBSCN, ODAD1, ODAD3, OGT, OLFML2A, OPLAH, OSBPL5, OSBPL7, OSCAR, OTUB2, OVGP1, P3H2, PABPC1L, PABPC4, PAGE1, PALLD, PALM3, PALS2, PAM16, PAN2, PAQR6, PAQR8, PARP3, PARVA, PBX4, PCDH17, PCDHAC1, PCDHGA6, PCED1A, PCGF5, PCOLCE, PCSK4, PDE4C, PDZD7, PEG3, PFKFB4, PFN2, PGGHG, PHF19, PHKG1, PHTF1, PHYHIPL, PHYKPL, PIF1, PILRA, PILRB, PIP5KL1, PITPNM3, PIWIL4, PKD1, PKD1L2, PKD2, PKDCC, PLA2G6, PLA2R1, PLCD1, PLCD4, PLCH2, PLCXD1, PLD6, PLEKHA4, PLEKHG4, PLEKHG5, PLEKHH1, PLGLB1, PLIN1, PLPP5, PLS1, PLS3, PLXDC1, PLXNA3, PLXNB1, PLXNB3, PLXND1, PMEPA1, PNCK, PNISR, PNPLA3, PNPLA7, PNRC1, POFUT4, POLI, POLN, POLR2J2, POPDC3, POTEE, POTEF, POTEI, POU2AF1, POU2F2, POU6F1, PPARG, PPFIA4, PPFIBP2, PPM1J, PPM1K, PPM1M, PPP1R12B, PPP1R18, PPP1R3F, PPP1R3G, PPP1R9A, PPT1, PRDM8, PRELID3A, PRH1, PRICKLE1, PRNP, PROCA1, PROCR, PRODH, PROSER2, PRPF40B, PRPS2, PRR4, PRR5-ARHGAP8, PRRT1, PRRT2, PRRT3, PRSS53, PRXL2C, PSAT1, PSD4, PTCH2, PTCHD1, PTPN13, PUM3, PYROXD2, QRICH2, R3HDM1, RAB11FIP1, RAB27A, RAB2B, RAB30, RAG1, RALGPS1, RAP2A, RAPGEFL1, RASA4, RB1, RBBP8NL, RBM38, RBM47, RCAN1, RDH5, REC8, RECK, RECQL5, REM2, RGL3, RGPD2, RGPD5, RGPD6, RGS14, RGS20, RGS7, RHBDL1, RHOF, RHPN1, RIBC1, RIMKLB, RNASEK, RNF112, RNF157, RNF207, RNF227, RNF24, RNF26, ROPN1, RORA, RPL36A, RPP40, RPS6KA3, RRAD, RRAS2, RRP7A, RSKR, RSRP1, RTCA, RTL6, RUMY3, SACK1D, SAMD11, SARM1, SAXO2, SAXO4, SCARF1, SCART1, SCFD2, SCGB2B2, SCNN1B, SCNN1D, SCUBE3, SCX, SCYL3, SDSL, SEC31B, SEMA3A, SEMA3B, SEMA7A, SEPTIN11, SEPTIN4, SEPTIN5, SERPINB7, SERPINF2, SFXN3, SGPP1, SH2B3, SH2D4A, SH3BP2, SH3KBP1, SH3PXD2A, SH3RF2, SHC2, SHF, SIMC1, SIRT4, SLC10A5, SLC12A5, SLC12A8, SLC16A1, SLC17A7, SLC19A1, SLC1A2, SLC1A4, SLC22A23, SLC25A21, SLC25A27, SLC25A29, SLC25A37, SLC25A45, SLC27A1, SLC27A2, SLC29A2, SLC2A11, SLC2A4, SLC36A4, SLC39A10, SLC44A1, SLC4A3, SLC4A5, SLC52A1, SLC5A6, SLC60A1, SLC67A1, SLC6A16, SLC7A2, SLC7A5, SLC9A5, SLC9A6, SLCO3A1, SLFN13, SMAD6, SMAD9, SMAGP, SMARCC1, SMARCD3, SMIM1, SMN2, SMPX, SNED1, SNX15, SNX7, SOAT1, SOWAHC, SOX7, SP110, SPACA6, SPAG4, SPAG8, SPATA1, SPATA25, SPATS2L, SPDYA, SPEF2, SPEG, SPIRE2, SPNS1, SPOCK1, SPPL2B, SPRED3, SPTBN5, SSBP2, SSC5D, SSH3, ST3GAL5, ST3GAL6, STAC3, STARD3NL, STARD5, STARD9, STAT2, STAT6, STC1, STK26, STKLD1, STRADA, STX1A, STX1B, STXBP2, SULT1A3, SUSD1, SUSD5, SVIL, SVIP, SYCP2, SYCP2L, SYNDIG1L, SYNE2, SYNE3, SYNGAP1, SYT15, SYT8, TAP2, TAS2R10, TAS2R20, TAS2R4, TAS2R5, TBC1D1, TBC1D2, TBC1D32, TBC1D3B, TBC1D8, TBX15, TBX19, TBX6, TCEANC, TCF7, TCN2, TCP11L2, TEKTIP1, TEP1, TESK2, TF, TFAP2A, TFPI2, TFRC, TGFB2, TGM2, THBS1, THBS3, THEM4, THRA, TLCD1, TLCD2, TLCD3B, TLCD4, TM7SF2, TMC5, TMCO1, TMEM132A, TMEM134, TMEM200A, TMEM25, TMEM267, TMEM31, TMEM44, TMEM59L, TMEM64, TMEM74B, TMEM8B, TMEM91, TMPRSS5, TMSB15C, TMT1A, TMX3, TMX4, TNFRSF13C, TNFRSF21, TNFRSF25, TNNI2, TNNT1, TNNT2, TNS2, TNXB, TOP6BL, TP53AIP1, TPD52, TPH1, TPM1, TPM4, TPST1, TRAF5, TRAPPC6A, TRIM3, TRIM46, TRIM47, TRIM52, TRIM59, TRIM6, TRIM66, TRIM73, TRIP13, TRPC1, TRPV1, TSACC, TSNARE1, TSNAXIP1, TSPOAP1, TSSK6, TTC21A, TTC23, TTC23L, TTC28, TTC34, TTC39C, TTLL1, TTLL3, TUBA4A, TUBB2A, TUBGCP6, TWSG1, TXNRD1, TYW2, UAP1L1, UBAP1L, UBASH3B, UBL3, UBQLNL, UCN, UCP3, ULBP2, ULBP3, ULK1, UNC5CL, USP2, USP49, VAMP1, VDR, VEGFA, VGF, VIPR1, VMAC, VN1R1, VOPP1, VPS37D, VPS9D1, VWA5B2, VWDE, WBP1, WDR19, WDR27, WDR90, WDR97, WHRN, WNT7A, WWC1, WWC3, WWOX, XAGE2, YJEFN3, YPEL3, YWHAZ, ZBTB46, ZBTB8B, ZC3H12A, ZC3H6, ZCCHC18, ZCCHC24, ZDBF2, ZDHHC1, ZDHHC11, ZDHHC11B, ZFP14, ZFP92, ZFYVE26, ZFYVE28, ZGLP1, ZIK1, ZKSCAN8, ZNF10, ZNF112, ZNF135, ZNF155, ZNF160, ZNF175, ZNF185, ZNF221, ZNF224, ZNF233, ZNF25, ZNF251, ZNF264, ZNF284, ZNF285, ZNF296, ZNF302, ZNF333, ZNF337, ZNF354B, ZNF385C, ZNF397, ZNF404, ZNF425, ZNF432, ZNF443, ZNF468, ZNF471, ZNF491, ZNF493, ZNF497, ZNF513, ZNF554, ZNF558, ZNF572, ZNF577, ZNF594, ZNF605, ZNF606, ZNF608, ZNF630, ZNF655, ZNF692, ZNF713, ZNF717, ZNF775, ZNF785, ZNF8, ZNF808, ZNF814, ZNF836, ZNF84, ZNF841, ZNF846, ZNF862, ZNF99, ZSCAN23, ZSCAN30, ZYX

Column: 41598_2021_86664_MOESM6_ESM.xlsx-Sheet1-Symbol
Caption: of 52 human breast cancer cell lines cultured on 2D tissue culture plastic and 1**4**  Supplementary Table 4
Genes (1283): AARSD1, ABCA2, ABCA5, ABCB6, ABCC3, ABCC5, ABCG2, ABHD17C, ABTB1, ACAD10, ACAD11, ACBD4, ACCS, ACO1, ACOX1, ACRBP, ACSBG1, ACTBL2, ACTL8, ACTRT3, ACY1, ADAM32, ADAM8, ADAM9, ADAMTS13, ADAMTS14, ADAMTS7, ADAT2, ADCY6, ADGRE5, ADHFE1, ADRA2B, AGAP4, AGAP5, AGAP6, AGAP9, AGER, AGPS, AJAP1, AJM1, AJUBA, AK7, AKAP9, AKR7A3, AKR7L, ALDH1A3, ALDH1B1, ALKBH6, AMH, AMT, AMY2B, ANG, ANGPTL4, ANKHD1-EIF4EBP3, ANKRD10, ANKRD12, ANKRD13D, ANKRD2, ANKRD23, ANKRD36, ANKRD36C, ANO8, ANP32E, ANXA3, AP1G2, AP1S2, APBB3, APH1B, APOBEC3B, APOE, ARGLU1, ARHGAP27, ARHGAP32, ARHGAP33, ARHGAP4, ARHGAP8, ARHGDIB, ARHGEF10L, ARHGEF28, ARHGEF37, ARID3C, ARID5A, ARL17B, ARL6IP4, ARMC12, ARSA, ARVCF, ASAP3, ASIC3, ASPHD1, ATAT1, ATG16L2, ATP1A3, ATP2A1, ATP6V1B1, ATP8B2, AVIL, AZIN2, B3GALNT1, BACC1, BACE2, BAG2, BAIAP3, BAZ2B, BBS1, BCL2L2-PABPN1, BCL6, BCO2, BICDL2, BIK, BNIPL, BRI3BP, BRICD5, BRSK1, C11orf71, C12orf75, C19orf18, C1QTNF12, C1QTNF3, C1orf162, C20orf204, C2CD2L, C2orf66, C2orf81, C2orf92, C5orf63, C8G, C9orf72, CA11, CA5B, CABIN1, CABLES1, CACFD1, CACNB1, CACNB3, CALCOCO1, CALML6, CALU, CAMK2N2, CAPN2, CAPRIN2, CAPS, CARF, CARMIL3, CASC3, CASKIN1, CATSPER2, CATSPERG, CAVIN1, CBFB, CBR1, CBR3, CCDC106, CCDC146, CCDC150, CCDC154, CCDC159, CCDC17, CCDC183, CCDC191, CCDC30, CCDC40, CCDC57, CCDC7, CCDC78, CCDC81, CCDC9B, CCN1, CCN2, CCNG1, CCNG2, CCNL1, CCNL2, CCNYL1, CCT6B, CD24, CD83, CDC20, CDC25A, CDC42BPG, CDC6, CDK12, CDK5RAP3, CDKN1C, CDS1, CEL, CEMIP2, CENATAC, CENPV, CEP290, CEP295, CERK, CES3, CFAP144, CFAP410, CFAP43, CFAP44, CFAP53, CFAP69, CFAP70, CFAP96, CFL2, CFP, CHAC2, CHAF1A, CHD5, CHML, CHMP4A, CHRNA5, CHRNB4, CHST11, CHSY3, CIITA, CIMAP3, CLBA1, CLCA2, CLCN4, CLCN6, CLDN15, CLDN23, CLEC2D, CLHC1, CLIP3, CLK1, CLK4, CLPTM1L, CLYBL, COL11A2, COL16A1, COL27A1, COL28A1, COL6A2, COL7A1, COLQ, CORO1A, CORO1C, CORO6, COTL1, CPEB2, CPNE7, CPPED1, CRACD, CREBRF, CRIM1, CROCC, CRYGS, CSAD, CSRNP3, CST6, CTSK, CUBN, CUEDC1, CYB561D2, CYBRD1, CYP27A1, CYP2D7, CYP2E1, CYP2R1, CYP46A1, D2HGDH, DBNDD2, DCBLD2, DCST2, DDIT4, DDR1, DDR2, DDX39B, DDX47, DDX53, DEGS2, DENND2B, DENND6B, DEPDC7, DGCR6, DGLUCY, DHRS12, DIAPH3, DISP2, DKK1, DLG4, DLL3, DLX4, DMPK, DNAH1, DNAH5, DNAH7, DNAI1, DNASE1, DNASE1L2, DND1, DNHD1, DNM1, DNMT3A, DOC2A, DOCK6, DPY19L1, DRC3, DRP2, DTD2, DTX3, DYNLT2, DYRK1B, DZANK1, DZIP1L, EAF2, EBF4, EBLN2, EBNA1BP2, ECHDC2, EFCAB12, EFEMP2, EFNA1, EFNA3, EFNB2, EFNB3, EGFL8, EGLN2, EIF4A1, EIF5A2, EIF5AL1, ELAVL2, ELMO3, EME2, EMID1, EMP1, ENG, ENGASE, ENO1, ENO2, ENO3, ENOSF1, EOGT, EPHA2, EPHB2, ERMAP, ERMP1, ERVK3-1, ERVMER34-1, ETFBKMT, EVL, EXT1, EZR, F2RL1, F8A1, F8A3, FAAH, FAM167B, FAM171A1, FAM193B, FAM222A, FAM227A, FAM228B, FAM229A, FAM24B, FAM89A, FANCD2OS, FANK1, FBF1, FBXL2, FBXL20, FBXL8, FBXO38, FCSK, FERMT3, FGF11, FGFR3, FHL2, FLACC1, FLNA, FLNC, FMO5, FNDC4, FOS, FOXC1, FOXP2, FRS3, FRY, FST, FTCD, FUCA2, FURIN, FUT8, FXYD5, FZD4, FZD9, GABBR1, GABPB2, GABRR2, GADD45A, GAL3ST2, GAL3ST4, GALNT10, GALNT2, GALNT7, GALR2, GARIN1A, GARNL3, GBX2, GCLM, GCNA, GCNT1, GDAP1, GDPD1, GET4, GIGYF1, GINS4, GIPR, GJA5, GLDC, GLI1, GLIPR1, GLMN, GLO1, GNG12, GNG7, GNRH1, GOLGA6L10, GOLGA6L4, GOLGA6L9, GOLGA8A, GOLGA8B, GOLGA8N, GOLGB1, GPC1, GPHN, GPR132, GPR135, GPR146, GPR157, GPR35, GPRASP1, GPRC5A, GPT, GPX1, GRAMD4, GRAP2, GRID2IP, GRIK5, GRIN3B, GRTP1, GSAP, GSDMB, GSE1, GSN, GSTA4, GSTM2, GTF2IRD2, GTF2IRD2B, GTF3C6, GUCA1B, GULP1, H1-0, H3-5, H4C16, H4C5, H4C8, HCN3, HDAC10, HENMT1, HES7, HEXD, HHIPL2, HMGB3, HMOX2, HNRNPU, HOOK2, HOXA11, HOXA2, HOXC4, HOXC6, HPDL, HPX, HS3ST1, HSD11B1L, HSD17B12, HSF4, HSPA13, HSPA4L, HSPB8, HTR1D, HYPK, ICAM5, IDUA, IFI44L, IFT140, IGIP, IGSF3, IKBIP, IL11RA, IL17D, IL17RE, IL18BP, IMPG2, INPP4B, INPP5J, INTS6L, IQCE, IQCN, IRF9, ISYNA1, ITGA10, ITGA6, ITGA7, ITGB1BP2, ITPK1, ITPKC, ITPRIPL1, IZUMO4, JMJD7, JMJD7-PLA2G4B, KATNAL1, KBTBD8, KCNG3, KCNH3, KCNIP2, KCNJ11, KCNMB3, KCTD12, KCTD13, KCTD5, KDM4C, KDM7A, KHDRBS3, KIAA0753, KIF12, KIF27, KIF7, KIFC2, KITLG, KLHDC1, KLHL17, KLK5, KLK6, KMT2C, KNDC1, KPNA5, KPNA7, KRABD2, KRT18, KRT80, KRT81, KRTCAP2, L3MBTL1, LAGE3, LAMB2, LANCL2, LASP1, LASP1NB, LBHD1, LCAT, LCMT2, LCN12, LDHD, LEAP2, LENG8, LENG9, LGALS4, LHPP, LIMA1, LIME1, LIN7B, LLPH, LMNTD2, LMTK1, LPCAT4, LPIN3, LRGUK, LRIG2, LRP12, LRRC24, LRRC39, LRRC56, LRRC69, LRRC75B, LRRC8B, LRRC8C, LRRC8D, LRRK1, LRRN4CL, LSMEM1, LSR, LTB4R, LTB4R2, LTBP4, LURAP1L, LXN, LY6G5B, LYAR, LYG1, LYN, LYPD1, LYSMD2, LYST, LZTS1, MAGEA6, MAMDC4, MAML3, MAN2C1, MANEAL, MAP3K12, MAP3K8, MAP4K1, MAP6D1, MAPK10, MAPK15, MAPK8IP1, MAPK8IP3, MAPRE2, MAPT, MARCKSL1, MARVELD1, MARVELD2, MAST1, MATR3, MB21D2, MC1R, MCUB, MDM2, MDM4, MED1, MEF2C, MEGF6, MEIOC, MESP1, MFSD2B, MGAT5B, MIB2, MICAL1, MICAL2, MICALL2, MICB, MINDY1, MITF, MLLT6, MLPH, MLXIPL, MMP11, MMP24, MNMIP1, MOB3B, MOCOS, MPZL3, MRNIP, MROH6, MRPL38, MRTFB, MSANTD1, MSANTD2, MSH5, MSL1, MSS51, MST1, MT-ATP6, MT-CO2, MT-CO3, MT-CYB, MT-ND1, MT-ND3, MT-ND4, MT-ND5, MT-ND6, MTG1, MTHFD1L, MTMR11, MTTP, MXI1, MYADM, MYEOV, MYH3, MYL5, MYO15B, MYO18A, MYO1B, MYO5C, MYORG, MYSM1, MZF1, N4BP2L1, NAIP, NALCN, NAPSA, NAT1, NAT16, NBDY, NBEAL2, NBPF10, NBPF11, NBPF12, NBPF14, NBPF15, NBPF20, NBPF26, NBPF8, NCEH1, NDST2, NDUFA7, NDUFV2, NECAB2, NECAB3, NECTIN3, NEIL1, NEK3, NEK8, NEURL2, NFATC2, NFATC4, NICN1, NIPAL1, NKAIN3, NKTR, NKX1-2, NKX2-1, NKX3-1, NKX3-2, NLGN3, NLRP1, NME2, NMT2, NOD2, NOTUM, NOXA1, NOXRED1, NPDC1, NPEPL1, NPHP3, NPIPA1, NPIPA7, NPIPA8, NPIPB11, NPIPB15, NPIPB3, NPIPB4, NPIPB5, NPIPB6, NPR2, NPY1R, NR6A1, NRAS, NRBP2, NRGN, NRP1, NRP2, NTN5, NTNG2, NUAK2, NUDCD2, NUDT14, NUDT17, NUPR1, NXN, NXPE3, NYAP1, OAT, OBSCN, ODAD1, ODAD3, OGT, OLFML2A, OPLAH, OSBPL5, OSBPL7, OSCAR, OTUB2, OVGP1, P3H2, PABPC1L, PABPC4, PAGE1, PALLD, PALM2AKAP2, PALM3, PAM16, PAN2, PAQR6, PAQR8, PARP3, PARVA, PBX4, PCDH17, PCDHAC1, PCDHGA6, PCED1A, PCGF5, PCOLCE, PCSK4, PDE4C, PDPK1, PDZD7, PEG3, PFKFB4, PFN2, PGGHG, PHF19, PHKG1, PHTF1, PHYHIPL, PHYKPL, PIF1, PILRA, PILRB, PIP5KL1, PITPNM3, PIWIL4, PKD1, PKD1L2, PKD2, PKDCC, PLA2G6, PLA2R1, PLCD1, PLCD4, PLCH2, PLCXD1, PLD6, PLEKHA4, PLEKHG4, PLEKHG5, PLEKHH1, PLGLB1, PLIN1, PLPP5, PLS1, PLS3, PLXDC1, PLXNA3, PLXNB1, PLXNB3, PLXND1, PMEPA1, PNCK, PNISR, PNPLA3, PNPLA7, PNRC1, POFUT4, POLI, POLN, POLR2J2, POLR2J3, POPDC3, POTEE, POTEF, POTEI, POU2AF1, POU2F2, POU6F1, PPARG, PPFIA4, PPFIBP2, PPM1J, PPM1K, PPM1M, PPP1R12B, PPP1R18, PPP1R3F, PPP1R3G, PPP1R9A, PPT1, PRDM8, PRELID3A, PRH1, PRICKLE1, PRNP, PROCA1, PROCR, PRODH, PROSER2, PRPF40B, PRPS2, PRR4, PRR5-ARHGAP8, PRRT1, PRRT2, PRRT3, PRSS53, PRXL2C, PSAT1, PSD4, PTCH2, PTCHD1, PTPN13, PUM3, PYROXD2, QRICH2, R3HDM1, RAB11FIP1, RAB27A, RAB2B, RAB30, RAG1, RALGPS1, RAP2A, RAPGEFL1, RASA4, RB1, RBBP8NL, RBM38, RBM47, RCAN1, RDH5, REC8, RECK, RECQL5, REM2, RGL3, RGPD2, RGPD5, RGPD6, RGS14, RGS20, RGS7, RHBDL1, RHOF, RHPN1, RIBC1, RIMKLB, RNASEK, RNF112, RNF157, RNF207, RNF24, RNF26, ROPN1, RORA, RPL36A, RPP40, RPS6KA3, RRAD, RRAS2, RRP7A, RSKR, RSRP1, RTCA, RTL6, RUMY3, S1PR3, SACK1D, SAMD11, SARM1, SAXO2, SAXO4, SCARF1, SCART1, SCFD2, SCGB2B2, SCNN1B, SCNN1D, SCUBE3, SCX, SCYL3, SDSL, SEC31B, SEMA3A, SEMA3B, SEMA7A, SERPINB7, SERPINF2, SFXN3, SGPP1, SH2B3, SH2D4A, SH3BP2, SH3KBP1, SH3PXD2A, SH3RF2, SHC2, SHF, SIMC1, SIRT4, SLC10A5, SLC12A5, SLC12A8, SLC16A1, SLC17A7, SLC19A1, SLC1A2, SLC1A4, SLC22A23, SLC25A21, SLC25A27, SLC25A29, SLC25A37, SLC25A45, SLC27A1, SLC27A2, SLC29A2, SLC2A11, SLC2A4, SLC35E2B, SLC36A4, SLC39A10, SLC44A1, SLC4A3, SLC4A5, SLC52A1, SLC5A6, SLC60A1, SLC67A1, SLC6A16, SLC7A2, SLC7A5, SLC9A5, SLC9A6, SLCO3A1, SLFN13, SMAD6, SMAD9, SMAGP, SMARCC1, SMARCD3, SMIM1, SMN2, SMPX, SNED1, SNX15, SNX7, SOAT1, SOWAHC, SOX7, SP110, SPACA6, SPAG4, SPAG8, SPATA1, SPATA25, SPATS2L, SPDYA, SPEF2, SPEG, SPIRE2, SPNS1, SPOCK1, SPPL2B, SPRED3, SPTBN5, SSBP2, SSC5D, SSH3, ST3GAL5, ST3GAL6, STAC3, STARD3NL, STARD5, STARD9, STAT2, STAT6, STC1, STK26, STKLD1, STRADA, STX1A, STX1B, STXBP2, SULT1A3, SUSD1, SUSD5, SVIL, SVIP, SYCP2, SYCP2L, SYNDIG1L, SYNE2, SYNE3, SYNGAP1, SYT15, SYT8, TAP2, TAS2R10, TAS2R14, TAS2R20, TAS2R4, TAS2R5, TBC1D1, TBC1D2, TBC1D32, TBC1D3B, TBC1D8, TBX15, TBX19, TBX6, TCEANC, TCF7, TCN2, TCP11L2, TEKTIP1, TEP1, TESK2, TF, TFAP2A, TFPI2, TFRC, TGFB2, TGM2, THBS1, THBS3, THEM4, THRA, TLCD1, TLCD2, TLCD3B, TLCD4, TM7SF2, TMC5, TMCO1, TMEM132A, TMEM134, TMEM200A, TMEM25, TMEM267, TMEM31, TMEM44, TMEM59L, TMEM64, TMEM74B, TMEM8B, TMEM91, TMPRSS5, TMT1A, TMX3, TMX4, TNFRSF13C, TNFRSF21, TNFRSF25, TNNI2, TNNT1, TNNT2, TNS2, TNXB, TOP6BL, TP53AIP1, TPD52, TPH1, TPM1, TPM4, TPST1, TRAF5, TRAPPC6A, TRIM3, TRIM46, TRIM47, TRIM52, TRIM59, TRIM6, TRIM66, TRIM73, TRIP13, TRPC1, TRPV1, TSACC, TSNARE1, TSNAXIP1, TSPOAP1, TSSK6, TTC21A, TTC23, TTC23L, TTC28, TTC34, TTC39C, TTLL1, TTLL3, TUBA4A, TUBB2A, TUBGCP6, TWSG1, TXNRD1, TYW2, UAP1L1, UBAP1L, UBASH3B, UBL3, UBQLNL, UCN, UCP3, ULBP2, ULBP3, ULK1, UNC5CL, USP2, USP49, VAMP1, VDR, VEGFA, VGF, VIPR1, VMAC, VN1R1, VOPP1, VPS37D, VPS9D1, VWA5B2, VWDE, WBP1, WDR19, WDR27, WDR90, WDR97, WHRN, WNT7A, WWC1, WWC3, WWOX, XAGE2, YJEFN3, YPEL3, YWHAZ, ZBTB46, ZBTB8B, ZC3H12A, ZC3H6, ZCCHC18, ZCCHC24, ZDBF2, ZDHHC1, ZDHHC11, ZDHHC11B, ZFP14, ZFP92, ZFYVE26, ZFYVE28, ZGLP1, ZIK1, ZKSCAN8, ZNF10, ZNF112, ZNF117, ZNF135, ZNF155, ZNF160, ZNF175, ZNF185, ZNF221, ZNF224, ZNF233, ZNF25, ZNF251, ZNF264, ZNF284, ZNF285, ZNF296, ZNF302, ZNF333, ZNF337, ZNF354B, ZNF385C, ZNF397, ZNF404, ZNF425, ZNF432, ZNF443, ZNF468, ZNF471, ZNF491, ZNF493, ZNF497, ZNF513, ZNF554, ZNF558, ZNF572, ZNF577, ZNF594, ZNF605, ZNF606, ZNF608, ZNF630, ZNF655, ZNF692, ZNF713, ZNF717, ZNF775, ZNF785, ZNF8, ZNF808, ZNF814, ZNF836, ZNF84, ZNF841, ZNF846, ZNF862, ZNF99, ZSCAN23, ZSCAN30, ZYX

Column: 41598_2021_86664_MOESM4_ESM.xlsx-Sheet1-Unnamed_1
Caption: systems affect the transcriptome of breast cancer (BC) cells, we performed RNA sequencing of 5**2**  Supplementary Table 2
Genes (695): ABCA3, ABCD3, ABCG1, ABHD11, ABHD12, ACTN1, ACVR1B, ADA, ADCY6, ADD3, ADGRB2, ADM, ADORA2B, ADRB2, AFF3, AGPS, AGR2, AKR1B1, AKR1B10, AKR1C1, AKR1C3, AKT3, ALDH1A3, ALDH3A2, AMD1, ANKH, ANKRD30A, ANTXR1, ANXA1, ANXA2, ANXA3, ANXA4, ANXA6, ANXA8, ANXA9, AP1G1, APOL6, AR, ARAP3, ARF3, ARFGEF3, ARFIP2, ARHGAP23, ARHGAP5, ARHGEF26, ARHGEF28, ARID2, ARPC2, ASB8, ASH1L, ASTN2, ASXL1, ATP10D, ATP1A1, ATP1B3, ATP6AP1, ATP6V0E2, ATP8B1, AVL9, AXL, B2M, B3GNT5, BAZ2A, BCAS1, BCOR, BICD2, BIN1, BIRC3, BLNK, BMAL2, BMP1, BNC1, BPTF, BTG3, BTN3A2, BTN3A3, C14orf132, C1R, C1S, C3, C9orf152, CA12, CACFD1, CACNA1D, CACNA2D2, CACNB3, CACNG4, CADM1, CALD1, CAMSAP3, CAMTA1, CAPN9, CARD6, CASP1, CASP4, CAV1, CAV2, CAVIN1, CAVIN3, CBR1, CCDC28A, CCDC80, CCDC88A, CCNA1, CCND1, CCT6A, CD109, CD14, CD44, CD58, CD59, CDC42EP3, CDC42SE1, CDC50A, CDCP1, CDH13, CDH3, CDK6, CEBPD, CEP350, CERS2, CERS6, CFB, CFD, CFL2, CFLAR, CHMP1B, CHN2, CHST3, CHST6, CIRBP, CISH, CLIC4, CLMP, CLSTN2, CMPK1, CNNM3, COL4A1, COL4A2, COL8A1, COPS8, CORO1C, COTL1, CRACD, CREB3L1, CREB3L4, CRIPT, CRK, CRNKL1, CRYAB, CSNK2A2, CSRNP2, CTNND2, CTSC, CTXN1, CXCL2, CXCL3, CXXC5, CYB561, CYBRD1, CYLD, DAAM1, DACH1, DCBLD1, DCBLD2, DCTD, DDAH2, DDX42, DEGS2, DENND1A, DENND4B, DEPP1, DEPTOR, DGKA, DIP2C, DLG3, DMD, DNAJA4, DNAJB4, DNAJC1, DNALI1, DOCK5, DOP1B, DPYD, DSC3, DSE, DSG2, DSG3, DST, DUOX1, DUSP8, EGFR, EHBP1, EIF3B, ELAPOR1, ELK3, ELL2, ELL3, ELOVL2, EMP1, EMP2, EMP3, ENPP1, ENTPD8, ENTR1, EPHA2, EPN3, EPS8L1, ERAP2, ERBB3, EREG, ESR1, ETF1, ETS1, ETS2, EVA1C, EVL, EXT1, F2RL1, F3, F7, FAM171A1, FAM234B, FAP, FAS, FBLIM1, FDFT1, FERMT1, FGF2, FGFBP1, FGFR4, FGG, FHL1, FKBP1A, FKBP4, FMNL2, FNDC3B, FOSL1, FOXA1, FOXQ1, FRMD4A, FRMD6, FRS2, FSCN1, FST, FSTL1, FXYD5, FZD4, FZD6, GABRE, GALNT2, GALNT6, GAMT, GARNL3, GART, GAS1, GATA3, GBP1, GBP3, GFOD1, GGA1, GGA3, GGCT, GJB3, GLIPR1, GM2A, GNA15, GNAI1, GNG12, GP1BB, GPM6B, GPR160, GPRC5C, GPSM2, GPX1, GSE1, GSPT1, GSTP1, GTF2B, GTF3C1, HID1, HIF1A, HIP1R, HK2, HLA-E, HMG20B, HMGA2, HMGCS2, HNRNPA2B1, HOXA1, HOXA3, HOXA5, HP1BP3, HPN, HPX, HRH1, HSD17B11, HTRA1, ICA1, ICAM1, IFI16, IFI27, IFI44, IFIT3, IFITM3, IFNGR1, IGF2BP2, IGFBP6, IGFBP7, IL15, IL18, IL1A, IL1RAP, IL7R, INHBA, INHBB, INPP1, INPP5J, INTS15, IRS2, IRX1, ISG20, ITGA1, ITGA3, ITGA6, ITGB1, ITM2C, ITPRID2, IVD, JAG1, KAT6B, KATNIP, KCTD15, KDELR2, KDM4B, KIAA0040, KIAA0232, KIF12, KIF1B, KIFC2, KIRREL1, KLF2, KLF5, KLHL29, KLK10, KLK5, KPNA1, KRR1, KRT14, KRT15, KRT16, KRT17, KRT19, KRT5, KRT6A, KRT6B, LAMA3, LAMB3, LAMC1, LAMC2, LARGE1, LARP4B, LBH, LCOR, LFNG, LIPG, LLGL2, LMCD1, LNX1, LOX, LOXL2, LRP3, LRRN1, LUC7L3, LUZP1, LY6K, LYN, LZTR1, MAGED2, MAML2, MAP4K4, MAPK9, MAPT, MBNL1, MBNL2, MCCC2, MDFIC, MDH1, MDM4, MEGF9, MET, MFGE8, MGAT4A, MGRN1, MICALL1, MIF4GD, MLPH, MMADHC, MME, MMP14, MPPE1, MPZL1, MSN, MT1E, MT1G, MT1H, MT1X, MT2A, MTMR2, MYB, MYCN, MYEF2, MYO1B, MYO1E, MYO5B, MYO6, NAB1, NACA, NAMPT, NAV2, NCK1, NDEL1, NDFIP2, NDUFS8, NECTIN2, NFAT5, NFE2L2, NHERF1, NLK, NME3, NMI, NNMT, NOB1, NPDC1, NR3C1, NRP1, NSFL1C, NT5E, NUCB2, NUDT15, NUDT4, NUP50, OGFRL1, OSBPL3, OSBPL9, OSMR, P3H2, P4HTM, PALM2AKAP2, PARP4, PATZ1, PBX1, PCBP2, PCK2, PCP4, PDCL3, PDGFC, PDP1, PDZK1IP1, PERP, PGGT1B, PGM2, PHLDA1, PHLDB2, PI3, PI4KA, PIK3CD, PKN2, PKP2, PLA2G4A, PLAT, PLAU, PLEKHH1, PLS3, PLSCR1, PLXNA3, PM20D2, PNLIPRP3, POGZ, POLE, POMT1, PPP1R14C, PPP1R16A, PPP2R2C, PPP4R1, PREX1, PRKAG1, PRKD3, PRLR, PRNP, PRRC2C, PSAT1, PSMB8, PSMB9, PTGS2, PTK7, PTPN2, PTPRF, PTPRM, PXDC1, PYCR1, RAB11FIP3, RAB17, RAB3D, RAB40C, RABEP2, RAC2, RALB, RALBP1, RALGAPA1, RALGPS1, RBAK, RBFOX2, RBM7, RBMS1, RBMS3, RDH13, RGCC, RGL1, RGL2, RGS2, RGS20, RHBDF1, RHBDL2, RHOB, RHPN1, RIOK3, RIPK4, RND1, RND3, RNF103, RPL5, RRAS2, RSPH1, RUBCN, RUNX3, RUSC1, S100A10, S100A2, SAA1, SACK1A, SACK1D, SCHIP1, SCPEP1, SCUBE2, SCYL3, SDCCAG8, SEC16A, SECISBP2, SERF2, SERPINB2, SERPINB5, SERPINE2, SFMBT2, SFN, SFRP1, SGK1, SH3GLB1, SH3GLB2, SH3KBP1, SHANK2, SHTN1, SIDT2, SIRPA, SKAP2, SLC16A1, SLC16A6, SLC1A3, SLC1A4, SLC24A3, SLC25A29, SLC25A37, SLC26A11, SLC2A10, SLC35A1, SLC37A1, SLC38A1, SLC44A4, SLC49A4, SLC4A8, SLC6A15, SLC7A8, SLC9A6, SLPI, SMAD3, SMARCC2, SNAI2, SNX27, SNX7, SOAT1, SOX12, SOX13, SOX7, SP100, SPATS2L, SPDEF, SPMIP5, SPRY2, SPTBN1, SPTLC2, SRI, SRPX, SRPX2, SRRM2, STAMBPL1, STARD10, STAT3, STAT4, STK17A, STRADA, STRBP, SVIL, SYCP2, SYNGR2, TAP2, TAX1BP3, TBC1D1, TBC1D16, TBL1X, TBPL1, TBX3, TC2N, TESK1, TFF1, TFF3, TGFA, TGFB3, TGFBI, TGFBR2, TGIF2, TJP3, TKT, TLE3, TLE4, TLR2, TMBIM6, TMED5, TMEM229B, TMEM245, TMEM268, TNFAIP3, TNFAIP8, TNFRSF10D, TOB1, TOMM70, TOX2, TP63, TRIM22, TRIM29, TRIM3, TRIP10, TRMT6, TRPS1, TSPAN13, TSPAN15, TTC3, TTC39A, TTC6, TTC9, TUBA4A, TWIST2, TWSG1, UAP1L1, UBE2E3, UBN1, ULK1, UPP1, USP3, USP42, USP7, VAMP3, VIPR1, VPS72, VSNL1, WDR1, WFS1, XBP1, YAP1, YBX1, YBX3, YES1, ZBTB16, ZDHHC2, ZFYVE16, ZMIZ1, ZMYM6, ZNF12, ZNF24, ZNF296, ZNF398, ZNF444, ZNF467, ZNF74, ZNF84, ZSWIM8

Column: 41598_2021_86664_MOESM4_ESM.xlsx-Sheet1-Basal-Luminal_identifiers_Neve_2006
Caption: systems affect the transcriptome of breast cancer (BC) cells, we performed RNA sequencing of 5**2**  Supplementary Table 2
Genes (215): ABCG1, ADGRG1, ADIRF, ADORA2B, AGR2, AKR1B1, ALDH1A3, ALDH3B2, ALDH6A1, ANK3, ANPEP, ANXA1, ANXA3, ANXA8, AP1G1, APOBEC3B, ARHGAP8, ARHGEF9, AXL, BAG2, BAMBI, BCAS1, BIN1, BTG3, C3, CA12, CALB2, CAV1, CAV2, CAVIN1, CBS, CD24, CD44, CD58, CDC20, CDKN2A, CHI3L1, CHST6, CLDN3, CLDN4, CLEC7A, CLU, COL4A1, COL4A2, CORO1C, CRABP2, CRYAB, CST3, CTNNAL1, CYB561, CYFIP2, DDR1, DKK3, DSC2, DSE, DUSP4, ECI2, ELF3, ELK3, EMP2, EMP3, EN1, EPCAM, EPHA2, EPN3, ERBB3, ESR1, F11R, FBN1, FLRT2, FOSL1, FOXA1, FSCN1, FSTL1, FXYD3, FXYD5, GABRP, GALNT6, GATA3, GBP1, GJA1, GLIPR1, GLS, GNG11, GSDME, GSE1, HDGFL3, HLA-A, HLA-B, HLA-F, HLA-G, IFI27, IFI44, IFI44L, IFIH1, IFITM1, IFITM2, IFITM3, IGF2BP2, IGF2BP3, IGFBP6, IMPA1, INHBB, IRF9, IRX5, ISG15, JAG1, JUP, KLK6, KLK8, KRR1, KRT16, KRT17, KRT19, KRT23, KRT5, KRT6B, KRT8, LAMP3, LCN2, LHFPL6, LLGL2, LOXL2, LYN, MALT1, MAP4K4, MB, MBNL2, MET, MGP, MLLT11, MLPH, MSN, MTAP, MX1, MYO5C, NAB1, NDC80, NEBL, NHERF1, NMI, NMT2, NNMT, NT5E, PALM2AKAP2, PAM, PBX1, PDP1, PDZK1IP1, PELI1, PFAS, PHLDA1, PIM1, PLAU, PLS3, PLSCR1, PRNP, PROCR, PRSS8, PSMB9, PSPH, PTGES3, PTK7, RAB25, RAB32, RARRES1, RCAN1, RHOB, RIGI, RTP4, S100A2, SACS, SCHIP1, SELENBP1, SERPINA3, SERPINB5, SERPINE1, SFRP1, SGCB, SGK1, SH2B3, SHANK2, SLPI, SNAI2, SNX7, SOX9, SPDEF, SPINT1, SPINT2, SRD5A1, TBC1D1, TF, TFF1, TFF3, TGFB1, TGFBI, TGFBR2, TJP3, TOB1, TPD52L1, TPM2, TRIM2, TRIM22, TRIM38, TSPAN13, TUBB6, TWIST1, UPP1, VAMP8, VCAN, VEGFC, VGLL1, VIM, XBP1, ZEB1

Column: 41598_2021_86664_MOESM4_ESM.xlsx-Sheet1-Unnamed_6
Caption: systems affect the transcriptome of breast cancer (BC) cells, we performed RNA sequencing of 5**2**  Supplementary Table 2
Genes (141): ACSL1, ADGRF1, AK5, AKR1B10, ALPK2, APLP1, APRT, ARHGAP17, ARNT2, ATP1A1, BCAT1, BDNF, BLNK, BSPRY, C1orf116, CBLC, CCNL1, CD24, CD99, CDH1, CDH3, CDS1, CLCA2, CMTM3, COL6A2, COX5B, DENND1C, DMAC1, DMKN, DSG3, DUSP16, EDIL3, EHF, ELF1, ELF3, ELMO3, ENTPD2, EPHA1, EPN3, F11R, FAM171A1, FGFBP1, FLNC, FOSB, FXYD3, FZD2, GAREM1, GFPT2, GJB3, GNG11, GRB10, GRHL2, GRK5, GSN, GULP1, HOOK2, IL11, IRF6, ITGB6, ITPA, KCNK1, KIAA0040, KIF3C, KLF2, KLK5, KLK6, KRT15, KRT16, KRT5, LAD1, LCN2, LIMK2, LITAF, LOXL2, MAF, MAGI1, MAL2, MAP1B, MARVELD2, MPP7, MUC1, MYO5B, NHSL3, NUAK1, OSER1, OVOL1, OVOL2, PDCL3, PDZK1IP1, PFKP, PKP3, PNMA2, PPL, PPP1R14C, PROM2, PRRG4, PRSS8, PTPN6, RAB25, RBL2, RBM24, RGS7, RHOD, RNF144B, RNF39, RTKN, S100A14, S100A8, S100P, SCG2, SCNN1A, SEMA3A, SERPINA3, SERPINB5, SH2B3, SH2D3A, SH3YL1, SHOX2, SKIC8, SLC11A2, SLC49A4, SLPI, SPINT1, SPINT2, ST14, STRADB, SUSD6, SYTL1, TACSTD2, TC2N, TMEM183A, TRAF3, TRIM29, TRIO, TSC22D3, TUBB, UTRN, ZCCHC24, ZEB1, ZFP36, ZNF165
